Source: Rummagene, which extracts columns of genes from supplementary tables. Genes are given as human symbols even where the study used another organism, and not in the table's order.

Genes (16): CSF2, CSF3, ELANE, ICAM1, IFNG, IL17A, IL1B, IL6, ITGA1, ITGB2, MMP8, MMP9, SELE, SELP, TNF, VCAM1
Column: ADVS-12-e09260-s001.docx-2-Target

Paper: PMC12677686
